Paper: PMC11306949
Gene lists read by software from the paper's tables and supplementary files (Rummagene). Names were converted to human gene symbols, whatever the organism studied; row order is not kept.

Column: medinform_v12i1e49865_app6.xlsx-Sheet1-User_Id
Genes (4): EXOSC2, EXOSC9, EXOSC10, EXOSC8
